Paper: PMC10894237 (part 2 of 23)
Gene lists read by software from the paper's tables and supplementary files (Rummagene). Names were converted to human gene symbols, whatever the organism studied; row order is not kept.

Column: 41467_2024_45902_MOESM7_ESM.xlsx-Tab10_Cluster_7_Dif_Genes-Supplementary_Data_4_Tab10_Differential_Gene_Expression_Cluster_7_v_Rest
Genes (912): SMARCA2, SCARB2, GATAD1, CAP2, PRDX1, EMP2, PHB2, VGLL3, DES, CSNK1E, PSME1, NUCB1, SMC3, PPFIBP1, TMEM147, ELN, PDIA6, SDC2, ATP1B3, DARS1, MFAP4, ATP5ME, DICER1, NAA10, SUMO2, HNRNPD, HMGA2, SVIP, ATP6AP1, SERTAD2, C1orf122, GMPR2, HNRNPR, NFU1, ARF4, CCT7, UBE2L6, PFDN4, TAF12, FOXO3, RPL39L, BLCAP, HSP90AB1, ZEB2, DDR2, RPS27, PLOD3, FKBP1A, NUP160, DBI, CENPE, BCAP31, TPM1, BIN1, SPC25, MRPS18C, CEP97, HMGB1, ASCC3, PRMT5, ASS1, SLC38A1, ETFA, ELOC, ZNF22, CHCHD5, SGO2, SRI, IRX2, NDC80, OSTC, UCHL3, CAPRIN1, HELLS, PARK7, SRM, MCAM, UBTF, TUBG1, JAM3, HMGB3, VEGFB, PHPT1, PIEZO2, ITM2B, TCF7L1, LRP3, YWHAE, PRKACB, ITGA5, PBDC1, ARMCX3, SAMD11, POR, SMS, RTL8A, CAV2, ANK1, YES1, SRGAP1, JAK1, ADAM9, GNAQ, NPC2, CD81, LDHB, SLC1A5, USO1, GMFG, NDUFS3, ETFB, CGGBP1, ZNF281, RPL4, UBE2G2, TFF3, LMCD1, RAC3, SELENOW, CTNNB1, RIF1, RBFOX2, UBQLN1, MRM2, MLF1, METRN, UBE2C, CHST8, CKAP5, CNRIP1, PTPRCAP, VMA21, LIMD2, HSP90B1, RNF187, WNK1, ANP32A, NCOA1, SYTL3, ANAPC11, TXN, SIX1, ELOB, CTNNBL1, BTG1, SPCS3, PTRHD1, GGCX, DBN1, IRAK1, MYBPC2, DCTN2, PDCD10, PTP4A2, LRPPRC, SH3TC1, SLC25A6, FUNDC2, PABPC4, SNX9, SINHCAF, NCAM1, SNX17, HSP90AA1, LZTS2, APOE, PROX1, AIFM1, LMO4, PRCC, LBR, COX7A2, SOD2, B2M, ACBD6, NTM, MYBL2, CIB2, SEPTIN9, TPT1, RLIM, ORMDL2, POLR3A, CAMK2N1, MGST3, EMC3, XIAP, BRCC3, RPS27A, S100A2, LSM4, NKIRAS2, HIP1, PARP1, ADRA2C, PSMC3, VAMP5, ZNF518B, PTMA, SLF2, ERBB3, NT5C3B, PLXNA2, IARS2, DDT, CMPK1, PHF19, MCM4, OXA1L, ELMOD1, MYL1, PSMD10, GEMIN6, ACTN4, MRPS35, EDN3, EIF2B4, DPM1, AZIN1, MZT2B, PRELID1, TMSB10, SMC6, CELF1, ENO1, TMA7, H1-0, TBX1, CEBPZ, POLR2L, DEPDC1, SWI5, C12orf57, TSPAN5, EIF3A, PEG3, SMC1A, TCEAL4, PALMD, BSG, PPDPF, LAGE3, GTF2I, PGF, NID1, RPLP0, GAR1, TCEAL8, KRAS, SPART, RAD50, MYL4, VPS26A, TMEM97, HNRNPU, NDUFS7, TMSB15A, VAPA, RABAC1, RPL35, DAB2, TMEM47, IGF2, SAP18, MYL6, SH3BGRL3, RPS26, SBDS, FSCN1, GAMT, GNG12, BEX1, SNRNP200, RUNX1, CISD2, ETS1, TTLL7, MRPL28, PLK2, HNRNPA0, AKAP12, TAF10, XPOT, MYOG, RPL31, UBL4A, MYL6B, CD63, CCDC25, ZKSCAN1, TGOLN2, RPL10, VAMP8, RAPSN, BEX3, SHD, RTL8B, CTSA, AMD1, SLC2A4RG, DPF2, DR1, MT-ND6, CANX, CETN2, CHD8, ARMCX1, EIF3G, CNOT6L, SAC3D1, CHCHD10, HEBP2, MRPS16, HMGXB4, TMSB4X, NAXE, STRADB, PSME2, GNG11, SCRIB, CD82, MAP3K7CL, GDI1, YIPF4, OLA1, RND3, PCBD1, PGRMC1, SERPINF1, BNIP3L, RTL8C, NOP58, ISOC2, PRXL2A, YIPF6, SHMT2, JTB, NGFR, EMP3, C1QTNF2, CNPY2, UBE2D3, PMEPA1, ENAH, CFAP68, CITED2, UBA2, ZMYND8, ITGAE, RPL36A, PSMC5, LPAR4, GBP1, MEX3A, EPB41L3, ATP1A1, RPS25, ASB5, APOBEC3B, NDN, RRAS, IGFBP3, ANXA5, PITX1, CBX3, HMGN1, C1orf56, TPX2, BAZ1B, MXD4, LUZP2, CDH4, EMD, NENF, SLC25A3, TXNL4A, PSAT1, ATRX, FHL1, NFIB, NCOR2, RXYLT1, SEC31A, MT-ND4, ADAMTS1, TIMM8B, PNN, MORF4L2, PLEKHG4B, RPL15, KANK4, PITHD1, UPF3B, SATB1, FOXO1, CCDC88A, CKB, RCAN1, ODC1, NUMA1, FAM3A, TOX4, ENOPH1, TACC1, CDC42, SSR3, SPSB4, NACA, PRKAR1B, TET1, PRAC2, PSEN2, UQCRH, TOMM20, UTP14A, ITGA1, MT2A, CCT2, UBL5, COX6B1, PBX1, LOXL2, PGK1, WEE1, HEBP1, SEPTIN10, MAGED2, CTSD, LSM7, FOXP1, VCAN, TSPAN33, SSU72, METTL26, RPL22L1, LAMTOR2, OS9, TLE4, LSM14B, PPA1, SHISA9, LAMP2, POLD2, BLOC1S1, CEP15, TRIP6, COX6C, QSER1, ACTG1, RGS16, ARMCX2, LMAN1, CIAO1, SPARC, SMARCA1, DLG5, DCX, EIF3L, ANK2, HSPA5, HSPH1, GSTT1, CIRBP, ATP5MG, TMEM258, VDAC2, SEMA3A, PTPRD, LTA4H, CALR, MAP7D3, ATP5IF1, CD151, SCAND1, PPIG, BMS1, PRDX4, TSPAN15, SLC39A10, RPL21, EDIL3, UGCG, SNX8, FADS3, EIF2AK2, IGFBP2, YBX1, PRPS1, HPRT1, PGD, PFN1, NEMF, SHISA2, MSH2, SSR4, OLFML2B, SUMO1, RAB21, MARCKS, ALDOA, POLR2J3, AXL, UQCRQ, POLR1D, ANKRD29, MZT2A, C8orf34, IL6ST, ZWINT, CCT6A, MYDGF, RAB13, XRCC6, CEP41, ISG15, GSTM3, PRUNE2, HMGN2, CHMP4A, PRR13, VTI1B, PRR11, IDH3G, SYNPO2L, CCDC43, RPL39, C1orf52, ARMCX5, H4C3, ATP5PF, CCNI, JOSD2, DLGAP5, TSHZ3, MT-ND1, ANKRD12, NDUFAB1, ZNF714, MAP1B, UBE2M, CPA5, NDUFS5, IMPDH2, PACSIN3, TIMM8A, IFT22, LRRC17, POMP, ZC3H8, RPL19, RBP1, RPL13, COL19A1, CDK4, PTPRT, RFK, POLR2I, MESD, SEC13, R3HDM2, SEPTIN11, FKBP3, NAPA, HMGA1, KCNMB4, MYL11, HNRNPA1, OXLD1, EIF3I, HTATSF1, DHPS, NCAPH, MAGT1, TCEAL9, MCUB, KLHL23, NSMCE1, MYBPHL, NDUFA1, UBE2T, TRMT10C, CRMP1, TYMS, CRIP2, BAX, LUZP1, CFL1, TMBIM6, MYO10, ST13, DDIT4, RRBP1, METAP2, HECTD1, KDELR2, FLNA, UBE2S, NES, EEF2, POPDC3, MGP, ANXA2, METAP1, PARM1, KMT2A, SPTBN1, CDKN2A, ZFP36L1, ATP5MC2, YBX3, CEP350, DDAH1, PABPN1, ENOSF1, MT-ND2, HES6, PDZD11, P4HB, MT1X, SLC25A5, COXFA4, PDCD11, RPL3, MSN, FIS1, DDOST, FNBP4, PPP1R15A, FAM229B, DKC1, RNF113A, MECP2, LUC7L3, VBP1, NANOS1, DNAJC2, H1-10, KDELR1, ATP5F1B, MRPL58, IRX1, ID1, PITX3, HEXIM2, CAND1, SNX6, RAP1B, RPL36AL, AIMP1, STAC3, MORC4, ANXA6, ORC2, S100A10, LAS1L, NFASC, SEMA6B, TPM3, ATIC, RPL34, ATP6V0B, TPM4, TMED9, MTCH2, BZW1, CCN1, PHF6, PPM1G, TSPAN31, ABI3BP, MAP1LC3A, TUBA1B, S100A16, ATP6V1F, DYNC1I2, ABI2, RPL41, EIF3K, KDM5B, FNDC3B, IL32, PSMC6, PRMT1, ISCA1, ARMCX6, PSMB5, NAP1L1, LLPH, LGALS1, EIF3M, PCBP2, SHC1, PTPRF, DDX1, CISD3, NONO, PRPF6, PDLIM4, TMEM237, SF3B2, MN1, RPS24, SACS, NKAP, LAPTM5, PRELID3A, FTL, CCAR1, ILF2, STMN3, GTPBP6, GSTP1, PHGDH, RAB32, PFDN5, ZNF302, RPL29, MICOS10, NMRK1, ACIN1, STARD7, PKDCC, BRK1, SMC5, COX7B, THOC1, THOC2, ZNF32, DDX50, GNG5, ZNF428, TPR, CCND1, SNRPE, LRRN1, CHID1, TOP2A, GRN, LAPTM4B, PEBP1, GSPT1, HS1BP3, FGGY, TMEM167A, NKAIN4, CAD, CAV3, ROBO1, PTMS, FKBP2, WDR33, MTIF3, HADHA, H2AZ1, ABRACL, TUG1, PELP1, PEPD, MPHOSPH8, HDGF, ABAT, DDX17, SNAI1, RAN, CCDC80, FXYD6, KIF1A, LRRC75A, CHMP3, USP15, TP53I3, CALU, CHMP2B, SCARA5, IMPA2, MYH9, STUB1, IWS1, RPL24, LRRN3, HNRNPA3, CCT3, PRRC2C, SYNGR1, SCD, NDUFS2, SSB, PRKDC, CD9, DYNLRB1, FHL2, MAP4K4, NTPCR, PCBP1, APEX1, TMEM50A, EPB41L2, IFITM3, SLC25A13, CENPF, GALK1, JPT1, COX16, ACADVL, COPS6, NDUFB2, PTGES3, DNAJB4, EIF5, CSRP1, FEZ2, PRPF40A, ARL6IP5, FMR1, SLC35E2B, LMNA, SFRP1, TMEM165, NNMT, HLA-A, MADD, CAMTA1, HDAC5, HSPG2, COMT, IPO9, PYURF, LARP7, PDLIM7, GOLM1, MYBPH, ANXA1, SLC7A1, RXRG, TNC, NGDN, ZNF37A, RPL9, CSRP2, RBM24, MRPL20, ACAT2, USP46, BRAT1, TNFRSF12A, TSC22D3, PHB1, PREX2, TSPAN4, SV2A, MRPL57, AUTS2, ITGB1, NDUFA3, COPS9, EIF5A, COPZ1, KLHL13, PA2G4, AP2S1, RPS13, RPS29, PARP2, BCAT1, SERBP1, MTHFD1, HS6ST2, TUBA1C, CYCS, ADAMTS5, KIF4A, G3BP2, MYCBP, EIF1AX, SURF4, NSL1, RPS3, HNRNPH2, NDUFB7, PPFIA4, ACSL4, COL3A1, SUPT16H, CST3, PIN4, UFM1, TCF4, DNAJB14, RACK1, APBB2, REV1, SNRPD2, MRPS9, SDCBP, EIF4E, ITGA6, NUBP1, S100A11, ICMT, THYN1, MARCKSL1, SEC61B, SKIL, FAM50A, CAMK2D, BRCA1, H3-3A, KIF5B, MCTS1, PAXIP1, RPN2, UBE2I

Column: 41467_2024_45902_MOESM7_ESM.xlsx-Tab11_Cluster_8_Dif_Genes-Supplementary_Data_4_Tab11_Differential_Gene_Expression_Cluster_8_v_Rest
Genes (1557): PIEZO2, RSL24D1, LRP1, G6PC3, DYNLT3, DDAH2, GNG12, UGCG, KNL1, FKBP10, GTF2H5, RPS19BP1, STC2, DBF4, FGGY, LGALS3, BAMBI, ATP5IF1, CMSS1, DACT1, MYO1B, TPST2, SKA3, LRRN3, LAMP1, EZH2, POLR2I, TYMS, C12orf75, CFL1, GRK3, VCAN, HTRA1, PNRC1, DNAJC7, TNFRSF12A, HSPA5, PLXNC1, SP100, PLEC, TP53I3, CD99, LGALS1, UPF3B, ASB5, AKR1B1, MT1X, SELENOS, HMGB1, DNAJB4, TXNRD2, BCAP31, PSME2, IL13RA1, FERMT3, COL3A1, TAGLN2, ACSL4, VAMP5, MYOD1, TPM1, MYL12A, RNF181, PLAU, IMPA2, CYB561A3, CAST, PPIC, FAM204A, IFT20, FAM177A1, REEP5, TNNI1, PRKDC, THOC6, SMPD1, COPRS, TLCD4, TGFB1I1, USP46, KIF4A, CDCA8, ENO3, EIF4EBP1, ANK2, AATF, DHX9, PGM5, MAP2K3, MRTO4, GNS, TGOLN2, ECM1, CCDC137, MMP19, FAM89A, TOP1, ATP6V1G1, BUB3, H2AC20, KPNA2, LUC7L3, SRI, SKP2, GALNT2, TECR, CENPV, G3BP1, TIMM8B, HDLBP, KNSTRN, UBXN4, RXRA, FRMD6, PDLIM1, PRSS23, NAP1L1, PLEKHJ1, RACGAP1, HNRNPU, RABAC1, NCOA1, CENPU, THOC1, KRT7, PCDH7, MYL1, CCDC34, PRR5, BBLN, GLG1, COX7A2, TNNI2, RAI14, DDX39A, GPX8, PRDX4, GINS1, ADI1, ARHGDIB, TFAP2B, CDH4, S100A6, MDFIC, TJP2, NES, MCUB, ATP6V0B, SEMA6B, RBM39, ENG, CIRBP, ALYREF, SNRPB2, ATAD5, MDM4, ZFP36L1, TUBA1A, DICER1, ANTXR1, MFSD2A, SORCS1, PSAP, SRSF3, TCF7L2, MT-ND3, BRD7, SCG5, IDS, H1-10, COL12A1, EMP3, MDH1, DIAPH1, TSPAN12, ADD3, PRR11, SYNC, GAR1, ID1, TFDP2, SLC38A2, H3-3A, RNF7, CENPW, GNG11, DSTN, RNF213, ORAI1, TMED3, ZNF22, MYL11, TUBA1C, HEYL, RFC2, CDCA4, PARP1, ARL6IP1, NONO, SKP1, CLCN5, MAP3K7, CORO1C, ATP1A1, ZNF326, NT5C3B, ALDOA, NPM3, RALGPS2, TXNRD1, CHD7, MRPS18B, MSH6, BCAT1, XBP1, TLE4, NUP107, ITGB8, RBM38, HES6, MRPL1, TMEM165, MRAS, ATP6V1E1, KIF20B, TFAM, PTBP3, F2R, KIFC1, PRAF2, C1QTNF3, CCND1, CIP2A, CSTB, ERLEC1, LEPROT, MAP4K4, ITGB1, ALDH1B1, TMA7, MCM7, RRM2, IPO5, ATXN7L3B, ESF1, NFIA, MMD, SMC6, SYNCRIP, GMNN, MAP3K20, ANK1, YWHAQ, CENPF, FNDC5, SGTA, CLTA, ANP32E, CGAS, SEMA3C, MT2A, RPS12, C1orf122, ATP6V1F, MBOAT7, ANXA5, IGFBP3, FGF8, NKX2-5, TLE1, RAN, COMT, NOP58, HMGN1, GINS2, UCHL3, SPATS2L, BRCA1, PTS, TWF2, TLN2, NKAIN4, BCHE, GLS, PDLIM7, GXYLT2, DZIP3, KHSRP, AURKB, PPP1CB, CXXC5, BRK1, NUF2, SUMO2, MYDGF, STMN1, MPG, NACA, SRSF2, BDP1, DNAJC10, PHLDA2, CHURC1, FANCD2, DIO2, CCND3, ITIH5, SPOCD1, ITGB3BP, GRINA, TFAP2A, PSG1, PHGDH, XRCC5, SELENOW, LSM4, HM13, UBAC1, PRC1, RRBP1, CHD3, MRPS34, NUPR1, P4HA1, SEC61A1, PCLAF, SERP1, PMEPA1, HDGF, EMP1, NCAPG, H1-4, RPS26, TCERG1, RBM17, PDZD11, ILKAP, GALNT1, XRN1, YWHAE, SWI5, IL32, SMC4, CDKN2A, NAE1, F3, GMPS, RHOC, CDK4, CIB1, SAMD11, FAM114A1, COX8A, CTNNBIP1, DLGAP4, IGF2, SNRPA, MYO1E, DBN1, CD151, IFI44, NSD3, NUMA1, B2M, WDR76, SRSF1, TAPBP, TIMELESS, NUDT1, IFI44L, PARD3, MRPS2, SMC3, SGO1, ILF3, RBBP4, HERC4, LMAN1, ANKRD28, ARMCX3, FOXP1, ERP29, ZNF711, ZEB1, LMNB1, RBPMS, FKBP1A, CARHSP1, PRRC2B, MAMSTR, CUTA, GAREM1, FSCN1, ARL2, LRRFIP1, PTPRK, SMC1A, CPA5, MNAT1, TMEM179B, TKT, IGFBPL1, SOX11, GATA2, SMG1, MT-ND2, PSD3, HSPB1, PID1, ATP6V0D1, SIL1, HNRNPF, AGPAT5, NQO1, LRPPRC, LOXL1, HSPE1, SMURF2, AP2M1, KLHL23, NCAPH, FBXO17, HDAC2, CDCA2, SYNJ2, CCDC59, RFC4, SUPT16H, TSPAN8, CHEK1, SRSF7, S100A10, PRPF38A, CDC14B, SSU72, LIMK1, ASF1B, DIAPH3, UBE2C, NEGR1, PLPP5, ARL4C, TSPAN33, MRPL12, HLA-A, SSR1, RSL1D1, MCFD2, CTCF, CDC6, TGFBI, CDCA7, SLC75A1, MRPL33, TEAD2, SOX4, P3H4, SGO2, ATP1B1, CDC50A, BOLA3, FMR1, MVP, APMAP, PDCD6, CBX5, HACD3, NTN4, C1QTNF2, HMMR, CPAP, UBE2G2, MGME1, PRNP, CCDC28B, CAPZB, EFNA5, RTL8C, ACTC1, SMARCE1, ANP32B, SPIN1, MDN1, TTK, PLOD1, SET, TCF12, SH3BGRL, PTGES3, SRRT, PRDM12, VEGFC, UBE3A, NET1, RBMXL1, GGCT, TTN, MIS18A, TRAM1, TIMP1, YPEL5, ZNF704, SLC7A1, TXNDC17, PFDN5, EXT1, CCND2, SNRPD3, MIS18BP1, FZD2, TCF7L1, SACS, TMSB4X, TSTD1, MT-ND6, AGO2, RIF1, RBBP8, P4HB, BAZ1A, NTM, GATM, TBL1XR1, CTSL, VAT1, HSP90AA1, KRT10, VAV3, PA2G4, PARM1, ALDH7A1, MAZ, ASAH1, VRK1, ANKS6, IL11, RAD21, OCIAD1, BCL7A, C1orf105, TPX2, RBM24, GLA, MAGED2, ACADVL, FSTL1, FUCA2, FBXO5, COL6A3, DDOST, RNASEH2A, YES1, LIG1, TPP1, DCLK1, HMGXB4, UBB, VAMP8, FRMD4A, RAB1A, ATAD3B, RPA2, CCNB1, SEC61G, ZNF511, UPP1, NCAPD3, LAPTM4A, GUK1, MAP3K7CL, PPP5C, CALM3, NUDC, PRPF38B, COL4A1, CDCA7L, CDC27, G6PD, SEC61B, QSOX1, INAFM1, SP140L, DPH5, MGP, SQSTM1, H2AZ1, NR3C1, TGIF1, CTNNBL1, HJURP, YIF1A, PRIM1, DNAJA1, TLN1, MRPS26, MT-CO3, MLLT11, PACS1, ACTG1, HNRNPM, PPP1R15A, PGM1, MAMLD1, EDIL3, GGA2, ELAVL1, ATP6AP2, OPTN, SEC11C, PCDH9, EIF1AX, C1GALT1C1, CENPK, CADM2, GAS1, GFRA1, UBE2T, C8orf34, PDGFRB, AP1S1, CEP78, CALM2, RRP1B, HNRNPDL, DDX42, STING1, LBR, ANXA7, SESTD1, TNNT1, EMC9, EPRS1, CSNK2A2, CKAP5, CKAP2, PGRMC1, HMGN2, PDS5B, PPP1R18, NOL11, CCDC85B, FNDC3B, KIF2C, ATP5MK, ATP5MC2, KNOP1, NRP2, BHLHE40, MAT2A, MAGOH, ELK3, COTL1, URI1, CLIC1, FXR1, SEPTIN11, GSG1, JPT1, CKB, TXNDC12, TNFRSF19, UBL5, VMP1, KRTCAP2, BARD1, HMGB3, SH3BGRL3, HNRNPH1, ARID5B, BIRC5, SERPINH1, CHRND, TACC3, CCNI, UBE2H, CRELD2, SNAP23, FTL, SLF2, DDX46, ZKSCAN1, MMP24OS, MDM2, UBE2S, MGST3, TOMM40, CTSB, TULP4, LSM7, SNX5, NASP, PPIH, RDX, PCM1, ETFB, EIF6, VGLL3, AEBP1, CHRNB1, FUS, HSPG2, MTHFD1, GADD45G, SARAF, APPL1, ADAM12, ZC3H15, YIPF3, BMP1, EMC7, MAPRE1, ACADM, CTSD, H4C3, COL4A2, RRAGD, TMCO4, ARF4, AP1S2, RPIA, NCKAP5, PRDX6, ACTR2, CLN8, PGRMC2, NLRP1, SYNE2, CDH13, ISG15, JUNB, NABP1, MYH9, PUM3, MATR3, STAU1, MEF2C, UTP20, CEP112, CDC34, CKAP2L, CNBP, RSRC2, HSPH1, PSAT1, NRIP1, ZNHIT1, HINT2, MDFI, DYSF, DAB2, PTMS, ODC1, ARPC2, CCNB2, LPAR4, SNRPB, LSM6, TTF2, IL1RAPL2, PKMYT1, ANLN, CANX, PSRC1, PTX3, AHR, DNMT3A, LZIC, EMC3, IRS1, MELK, ITGA1, TMEM50A, CCT6A, FURIN, MGAT4B, TRAPPC1, CKAP4, DKC1, FOXM1, GPM6B, NECTIN1, DCTPP1, TRA2B, SERPINB2, TOX3, RBL1, NUCKS1, HLA-E, AP2S1, USP37, LIMCH1, ATOX1, FLNA, KLHL41, CHRNA1, FTH1, TMCO1, PELO, SHISA2, EHD2, MYBL2, AASDHPPT, PHIP, MYL6B, DKK1, DNMT1, MLXIP, CKS2, CCNE1, TMEM9B, POLR2L, DCBLD2, PSMC3, GNAI2, CCNA2, SRRM2, ABAT, CDK5RAP2, PEG10, POMP, HNRNPA3, MAD2L1, TIPARP, MAPRE2, SURF4, PTPRD, SUPT5H, PFN2, DAD1, RAPSN, RAE1, SEMA3A, DMRT2, PDE4DIP, ABCF1, PRDX5, SHC1, HNRNPR, FCRLA, PON2, MCM2, LBH, CHPF2, HMGB2, CEP57, MZT2B, HNRNPK, C5orf24, RALY, PTTG1, PUS7, DDX27, IER3, DDX5, RRM1, RBFOX1, BZW1, ATP1B3, PCNA, PRXL2A, LMO7, MFHAS1, NF2, RABL6, BLMH, PARD3B, MIDEAS, MYH10, TMEM208, FIP1L1, LUZP2, TAGLN, DHFR, KMT2A, CRIM1, HIRIP3, HSP90AB1, MGLL, CDCA3, TUBA1B, CSE1L, EGFR, MSN, MT-ND1, EMP2, KHDRBS3, ABI3BP, PGM3, RBMS3, ORC6, MRPL11, B4GALT1, CPSF3, RAB5C, SMAP2, FIBP, RSBN1L, TNIK, RABGAP1, LOXL2, TFPT, NOP53, SMAD3, FHL1, FAM110B, TNNT2, SPAG5, TIMM10, ARMC9, RGS10, E2F1, TSPAN5, HNRNPUL1, PAFAH1B3, ACTB, ESCO2, PFDN4, B4GALT7, LZTS2, SMARCA1, COPB2, SH3BP4, SMARCA5, FBL, AKAP9, EIF4A3, PDLIM2, POU4F1, CKS1B, KAT6A, LYAR, MZT1, USP47, FKBP4, AFAP1, RBM8A, TXNDC15, SUN1, TMBIM6, TPPP3, GAPDH, RTN4, IFI27L2, MAGOHB, CCN1, SEC31A, CCT2, SELENOT, SMC2, MED21, LPP, TCP1, BCCIP, PFKP, UBTF, TMEM59, LMAN2, PAPSS2, PALMD, WDR5, FANCI, TACC1, WDR43, P3H1, MXD4, FBN1, KIAA0319L, MAN2A1, H3C4, UBA2, PLAT, COL1A1, NEB, H1-5, UBE2E3, SERINC2, EVA1B, RNH1, RASSF4, CENPM, MAGED1, JMJD1C, STIP1, A1BG, PRKRA, SOX8, NFKBIB, TMEM263, ADAM9, RBM25, SFPQ, SNRPF, ZNF580, FAM133B, ELN, CCDC88A, IFT25, UQCC5, PITX3, FGF7, NFIB, TXNIP, DCPS, HBEGF, SSR3, KHDRBS1, SPC25, ECT2, GLIPR2, RCAN1, ARF3, TCEAL8, ITGA3, PSIP1, NCOA7, NPTX1, CTSA, YIPF5, TNC, DARS1, PRKAR1A, ATOH8, ABI2, COX14, CDC25B, FEN1, UBE2I, DLGAP5, SRFBP1, NDUFA1, NUDT14, PPP3CA, TTC19, CSRP1, TMEM219, SERINC3, LAPTM5, ANP32A, ALPK2, USP14, IGFBP2, SLC39A7, DHCR24, UTP11, MIMS1, FLNB, ELMO1, GPX1, DPM3, ARPC5, MYBPHL, COL19A1, TOP2A, ACTN1, KIF23, MARCKS, ITGA6, RAB2A, OLA1, MRPL17, CITED2, SSRP1, KDELR1, SUB1, AZIN1, CLPTM1, NOP56, PXMP2, PHB1, SDC2, SVIL, CHORDC1, TMPO, TOMM7, CERCAM, MORF4L2, RAB13, ATP6AP1, TSPAN4, EIF3E, PEBP1, TMSB10, MYOF, SEMA6A, SRRM1, NHERF2, H2AZ2, RBBP7, PNN, C21orf58, SSR2, TK1, UCP2, MAD2L2, TMED9, PITX2, NUCLEOLIN, LRR1, SHPRH, LRRC17, SF3B5, ELL2, POLR3D, EIF4E, CNN2, HCFC1R1, HNRNPH3, POLR1G, MCM5, VASP, CBX3, XRN2, PAICS, SIX1, SCRIB, RRAS, POLR2D, THBS1, S100A4, BAZ1B, ARHGAP28, RAD51AP1, TGFB1, CBX1, TXN, UTP18, EIF3M, PROX1, CCNF, KLHL13, FKBP14, DEK, SEC24D, TAX1BP3, ZWINT, MYL6, UCHL1, VASH2, RSRP1, ITGA5, MSH2, VIM, PNPLA2, DNAJC2, CHCHD3, NSD2, FUBP1, RECK, MYOG, SSR4, EIF4H, TMTC1, CCP110, PPM1G, PBK, ADAMTS7, MMP23B, KMT5A, IGF2BP1, HIP1, FLOT1, NICOL1, SPARC, SCAND1, CDKN3, ARL6IP5, CLTC, NHP2, DAG1, SPRY1, USP7, SACK1D, COL6A1, RBMX, HNRNPC, PPP1R14B, PPAT, AGPAT1, H1-3, ERH, SMARCD3, SMIM14, NAP1L4, SCG2, FKBP3, PAXX, LGALS3BP, PKIA, LMNB2, DDX6, MAP1LC3B, ITM2B, MORC4, COL5A1, SHD, HYOU1, KPNB1, S100A16, CDT1, EVI5, FSTL3, ZBED11, NUAK1, ERCC1, LRRC75A, WTAP, SPCS3, ZNHIT3, PURB, ASPH, CD81, SIVA1, N4BP3, IRF3, CDH15, ZNFX1, FXYD6, CHAF1A, MKI67, GADD45B, SIRAL2, CPA4, BRD3, CHPF, ATP13A3, SKA2, H1-2, NAA15, SGK1, ADSL, CALR, MANF, OST4, VDAC3, CENPA, CST3, MRPS9, DNAJC3, REXO2, UACA, UQCRC1, GSTM3, GLRX, RXRG, EZR, KIF22, MCM3, TMED2, NDC80, NDUFB1, DEPDC1, EFEMP2, ERGIC3, FNTA, RPL39, COA3, SLFN5, AXL, WBP11, AURKA, APRT, FIS1, IL6ST, TFPI, SSNA1, THYN1, SOD2, SLC52A2, PLAUR, OXCT1, ALG3, VKORC1, LAMB1, GAMT, EIF5, TPM4, HNRNPD, NREP, ZDHHC9, TSC22D2, FKBP7, CDC20, TRIM44, SGCG, SSBP4, RER1, XPO1, PPIB, ANXA1, GMFG, EPHA5, DCP2, IFT22, FAM111B, CD59, SNRPD1, NMRK1, IDH3B, RPS27L, HSPD1, CEP97, KIF11, FAM81A, COL6A2, GLUL, CDCA5, SUDS3, ATP8B4, DNAJC9, C1orf56, PHB2, RANBP1, LASP1, POLR3K, IQGAP1, MRC2, KREMEN2, SCARB2, DMPK, RPN2, CLSPN, BACH1, RGMB, TTC3, SEC13, CCN2, CDK14, XRCC4, PCYOX1, MT-ATP6, CD63, ITM2C, MARCKSL1, S100A13, ID3, WDR1, GSPT1, BLM, GINM1, BTG3, DDAH1, MCM4, MAN1B1, ATAD2, S100A2, EIF3A, EXOSC8, FLNC, MAGT1, RMI1, ARPC1B, AKAP12, PEG3, CNOT9, SMAD9, ERVW-1, PAM, RSRC1, LAMP2, PTOV1, CDK1, SPCS1, EIF4A2, MZT2A, CENPE, PSMD2, GRN, CENPH, RNPS1, ARPC3, DDX10, JAKMIP2, ANXA2, PAPPA, NPM1, ORAI3, OS9, TENM3, THRAP3, ASS1, PTMA, GPC1, UQCRQ, WSCD1, COPS3, WDR77, MDK, MYL12B, MRPL15, CUL1, TGFBR2, JUN, NRP1, UBL3, RFC1, POLR1D, LACTB, EID1, ILK, LDHB, FGFR4, FITM1, DUT, KDELR2, MGAT1, ILF2, RPL36AL, ITGAV, NPC2, HNRNPA2B1, SLC25A1, SMCHD1, KIF15, MESD, TRAF4, PRMT1, NSMCE1, CACYBP, PRAC2, PDRG1, CCT5, AKR1A1, COA1, PRDX1, TUBB2B, TRMT6, PLEKHB2, SRM, PDLIM4, SERBP1, DSN1, AHNAK, CALU, HNRNPA1, MYL4, NAA38, GLO1, H2AX, TCEAL7, COMMD6, LRP10, CYB5R3, TUBA4A, ALCAM, DTYMK, TM2D1, MYOZ2, CAMK2N1, ANKRD11, OSTC, ADAMTS1, TMEM97, LOXL3, SLBP, ATP8A2, KDELR3, CLTB, PPIF, SSB, SRA1, ARID1A, KIF5B, GLIS3, LY96, HRAS, HNRNPAB, CTSS, SLC2A1, WIPI1, ASPM, SF3A3, GLRX2, MMP2, RFC3, POLD4, ACTR3, MCM10, MICAL2, TSC22D1, LIMS1, SRP14, TSHZ3, EDN1, NUSAP1, RND3, HP1BP3, GTSE1, CAV2, CELF2, MRPL23, SDF4, STAC3, SIPA1L2, CTNNB1, NDUFB2, SNRPE, ATP6V0E1, SNRNP40, IDH2, DRAP1, ELMOD1, HELLS, MT-ND5, HTATSF1, ATP5F1A, CALD1, LMO4, YIF1B, C5orf15, FCGRT, XRCC2, CYRIB, COMMD7, HADH, BRCA2, UFC1, U2SURP, ANKRD1, PCSK1N, TMEM138, U2AF1, TMEM45A, M6PR, SETD5, MCM6, MACROD1, EPHA7, PLK1, PBX3, SCP2, SERF2, JAM3, WLS, SEMA3D, CNPY2, RPL5, NOLC1, USP1, SAE1, RPA3, CD164, OBI1, TMSB15A, FN1, DCX, NCAPD2, CCL2, DRG1, PPIG, ARLN, SERPINE1, CCDC80, SERPINB8, GSTO1, NPPB, GSN, TRIR

Column: 41467_2024_45902_MOESM8_ESM.xlsx-Tab1_H3K9me2_P3FI90_v_DMSO-Unnamed_6
Genes (137): NPNT, CDH26, COL1A2, ATP13A5, R3HDM1, CADM2, IL20RB, PLPPR4, PFDN4, SPATS2L, FBXO30, NCOA5, SETMAR, RAB18, STC1, CHMP2B, FILIP1L, LNX2, SAMTOR, PDE4DIP, ZNF438, ELMOD1, SERPINE2, CDK8, EYA4, TMX3, SLC38A4, POU1F1, DARS1, FNDC3B, EXOSC8, MNMIP1, SPART, CDC42EP3, HIF1A, EPHA7, VGLL3, PURB, GADL1, SETD5, CPQ, LPAR3, CUL3, TOP1, PKDCC, MSRB3, NOL4, PREX1, LLPH, KCNMB4, AP3M2, APAF1, SLC17A6, PDS5B, ZNF654, RASL11B, TYW5, EIF2AK3, STARD3NL, PHGDH, IFNG, CREBBP, SGCE, ZNF521, ABHD10, KCNC2, MYRFL, NFIB, CAND1, MET, SLC38A6, PCCB, SS18, CBLN4, PPP4R1, CCDC80, POPDC3, TBX15, MAMDC2, CD101, EDN3, MEGF10, DDAH1, IRS1, LEMD3, ANXA1, SAXO6, TMEM114, ZBED11, CYP24A1, PARM1, STOML3, TSPAN12, ACSL3, HMGA2, PTBP2, SGCD, CXCR4, CLDN18, TAFA2, GADD45A, GBE1, LMCD1, CD200R1, CLIP4, SMIM21, ANKRD60, FGGY, COL8A1, SLC2A12, HECA, GRIP1, ABRACL, VCAM1, LRIG3, WASF3, GLI3, SHISA6, SLC38A1, MAN1A2, TNFRSF19, NHLRC3, TSHZ2, MYL12B, PALMD, SMAD9, RXFP2, CBLB, TNFAIP3, C3orf52, CNOT2, VLDLR, A4GNT, BCL2L1, RECK, PPP2R3A, DYRK2
